Gene lists read by software from the paper's tables and supplementary files (Rummagene). Names were converted to human gene symbols, whatever the organism studied; row order is not kept.

Genes (6): LYNX1, RGS14, MMP9, TCF12, CCR2, RUNX1
Column: fneur-13-832944.nxml--Unnamed_0
Caption: and CCR2 were obtained and were integrated into the prognosis model as marker genes (**Table 2**)  The results of the multivariate Cox regression analysesLYNX1PRELID1P4MMP9TCF12RGS14RUNX1CCR2

Genes (111): CXCL8, CCL25, CKLF, CD22, CSF1, CD276, CCL18, CD4, CLEC7A, CST7, CCR1, CD3D, CD79A, CD96, DCSTAMP, CD47, CHST4, CDK6, CTSS, ALAS2, CEBPB, CCR6, CFHR1, CD34, C1QBP, CCR2, CCL27, APLN, CD7, CX3CL1, CRTAM, CD86, CCL20, AIM2, BCAR1, AIMP1, CD274, CCL2, CCL4, APOA4, CCL23, CTSC, CD28, CDC42, CD3E, BCL2, CD2, CTSW, CADM1, ACVR1B, C5AR1, APOA2, BST2, CTSE, CXCR4, CD24, APOBEC3G, CIITA, BCL10, CCR4, CNIH1, BNIP3L, CCL22, CHUK, CCL5, CARTPT, CCR5, CD164, COLEC12, CEACAM8, ATP6V0A2, CCL19, DEFB1, CTSG, CCR8, CCL21, ANXA11, CCL26, CCL24, DEFA1, CD79B, BST1, CD1D, CXCL13, CXCL12, ACVR2A, APOA1, CD83, ARHGDIB, C2, APOBEC3F, AZU1, AQP9, BNIP3, ACKR2, ACIN1, BLNK, CALCA, ACKR4, CNR2, CRHR1, CMKLR1, CXCR2, ADGRE5, CD40LG, CCR9, AKT1, CD74, CTLA4, DEFB103A, CEBPG
Column: Table_1.DOCX-0-Gene_Name
Caption: IMMUNE_RESPONSE and IMMUNE_SYSTEM_PROCESS gene lists. A total of 332 genes were assessed in all (**Supplementary Table 1**)  Click here for additional data file

Genes (111): IL27RA, FCGR3A, LIG3, IL7, IL7R, IL6ST, IFI6, DYRK3, IFITM2, ERAP2, FTH1, LDB1, GBP2, EBI3, IL4, FCGRT, HLA-DRB3, DMBT1, IL15, GPR65, INHA, IL2RG, FCGR1A, HDAC9, FCAR, LTF, IL18BP, HDAC7, DEFB127, ELP1, IL2RA, DPP8, ELF4, JAG2, DEFB118, EREG, HAMP, KIR2DL1, IL21, HRH2, FOXP3, LST1, ITGB2, ETS1, FCN2, IRF8, LY75, LY86, IFNL1, FCGR2B, LCP2, GEM, LCK, IFNK, HDAC5, DOCK2, LIG1, LYN, ICOSLG, MADCAM1, KIRREL3, IL2, GLMN, IL17B, HCLS1, GZMA, IL12A, IFNLR1, IKBKG, IK, IL6, IL31RA, IL6R, IL17A, FYB1, GPR183, IL4R, FYN, GPI, INHBA, FCN1, IL27, IFITM3, IL16, IL18, IGSF6, FOXO3, GTPBP1, DEFB4A, IL10, KAT8, DPP4, LAT, KAT6A, LAX1, LAT2, LILRB2, HELLS, IL12B, KRT1, KMT2A, IL32, IFI16, IRAG2, HDAC4, IL10RB, INS, KIR2DL3, FCGR3B, IL1R2, LTB4R
Column: Table_1.DOCX-0-Gene_Name_1
Caption: IMMUNE_RESPONSE and IMMUNE_SYSTEM_PROCESS gene lists. A total of 332 genes were assessed in all (**Supplementary Table 1**)  Click here for additional data file

Genes (109): TREM1, MAP4K1, NCK2, RASGRP4, NCK1, TRAF6, SPI1, RAG1, PRKRA, MBP, RAB3D, SAA1, OPRK1, PTGER4, NOTCH4, TLR4, SNRK, PTPRC, ZAP70, ZEB1, PTGDR2, TRAF2, NFAM1, NCR1, MIA3, MR1, RPS19, SPINK5, NCOA6, SP2, TENM1, TGFB2, TCF12, POU2AF1, TLR8, WAS, SCG2, MAFB, MMP9, SART1, RUNX1, PDCD1, SEMA7A, TARBP2, RGS1, YTHDF2, SFTPD, PRG3, NFIL3, TNFSF13, SIRPG, SKAP1, UBE2N, NCF4, TPD52, THY1, MAL, OPRD1, TNFAIP1, VTN, TREM2, SOD1, TRIM22, TNFRSF4, MYH9, MBL2, SLA2, SEMA4D, SOCS5, RFX1, TBX1, TRAT1, ZNF675, PAX5, TNFRSF14, MLF1, PRL, PREX1, NHEJ1, TCF7, PRELID1, SECTM1, PYDC1, S1PR4, XBP1, NLRC3, SPACA3, TGFB1, POU2F2, PTAFR, PSMB10, VIPR1, MALT1, MS4A1, SEMA3C, ZBTB16, MS4A2, MAP4K2, MNX1, SIT1, NOTCH2, ST6GAL1, SYK, PF4, MAP3K7, TLR7, SCIN, TAPBP, RSAD2
Column: Table_1.DOCX-0-Gene_Name_2
Caption: IMMUNE_RESPONSE and IMMUNE_SYSTEM_PROCESS gene lists. A total of 332 genes were assessed in all (**Supplementary Table 1**)  Click here for additional data file

Genes (152): CD248, CD3D, TREM2, CD86, ITGB2, IL2RA, LYNX1, CST7, KIRREL3, KRT1, RGS18, HELLS, CCL20, SEMA4D, TNFSF13B, LCK, CCL25, PDCD1LG2, CCL24, FCGRT, IL32, WASF1, IFNL1, CCR4, LTF, PRLHR, ERAP2, CD164L2, LAX1, TREM1, OPRD1, VIPR1, KRT10, IL4, BCL2L2, LY86, RUNX1, IL2RG, CTSC, GBP2, CD96, TCF7L1, CDC42EP5, FCGR2B, CRHR1, APOBEC3F, MAL, TLR8, MAL2, INSM2, MBP, MAP3K7CL, CXCR2, APOBEC3G, IL1R2, IFI6, CCR2, C5AR1, CD2, IL2RB, CXCR4, TRIM22, IL18RAP, FCGR3A, CMKLR1, CTSW, RGS13, IL7, GZMA, FCGR1A, CCL5, ACKR4, C2CD2L, UBE2NL, FCGR3B, IL10, CD48, OPRK1, HAMP, MS4A14, TCF12, LILRB2, AIM2, IL15, CCL18, IKBIP, CD200R1L, HRH2, CD44, RGS14, PYDC1, CD22, TGFB1I1, IL18, SAA1, CCL23, BCL2L10, IL10RB, BST2, CD72, CD276, SLA2, RGS1, C2CD4C, CD3E, IL24, CARTPT, TCF7, CD70, CDC42BPG, ELF4, RRM2, CD74, INSM1, INSYN2B, NCR1, CCL26, CKLF, CD28, MNX1, CD207, EPCIP, DPP4, SIT1, GPIHBP1, CTSS, BST1, CCR5, ARHGDIB, SCIN, IL17B, CD1D, TBX15, IL15RA, MMP9, CNR2, TBX1, CDK6, CCR9, C2orf66, C2CD4D, SKAP1, C2, IFI16, IL27, TRAT1, RPS19, BCL2A1, NCF4, CXCL13, GPR65, BCL2L12
Column: Table_1.DOCX-1-Gene
Caption: IMMUNE_RESPONSE and IMMUNE_SYSTEM_PROCESS gene lists. A total of 332 genes were assessed in all (**Supplementary Table 1**)  Click here for additional data file

Genes (18): RGS18, TREM1, LYNX1, MMP9, TCF12, RGS1, RUNX1, SAA1, IL10, CCL20, CCL5, RGS13, ITGB2, CD44, RGS14, IL2RA, CCR2, FCGR2B
Column: Table_1.DOCX-4-Node
Caption: IMMUNE_RESPONSE and IMMUNE_SYSTEM_PROCESS gene lists. A total of 332 genes were assessed in all (**Supplementary Table 1**)  Click here for additional data file

Paper: PMC8965766
